Source: Rummagene, which extracts columns of genes from supplementary tables. Genes are given as human symbols even where the study used another organism, and not in the table's order.

Genes (2351): AAAS, AAGAB, AAMP, AASDHPPT, AATF, ABCA2, ABCA7, ABCC3, ABCC5, ABHD16A, ABHD3, ABHD5, ABL1, ABR, ACAA1, ACAD8, ACAD9, ACADM, ACADVL, ACAP1, ACAP3, ACIN1, ACLY, ACP5, ACRBP, ACSL1, ACSL3, ACSS2, ACTR1B, ACTR8, ADAM10, ADAM19, ADAM8, ADAMTSL4, ADAP1, ADAR, ADD1, ADD3, ADGRE3, ADGRG1, ADGRG3, ADGRL1, ADM, ADNP, ADORA3, ADSL, AFTPH, AGAP2, AGO2, AGPAT1, AGPAT3, AGPAT4, AHSA1, AHSP, AIF1, AKAP13, AKAP19, AKAP8, AKAP8L, AKT1, AKT1S1, ALAD, ALAS1, ALB, ALDH3A2, ALG13, ALG2, ALKBH7, ALOX5, ALPL, AMDHD2, AMFR, AMPD2, ANAPC2, ANAPC5, ANAPC7, ANK1, ANKH, ANKHD1, ANKRA2, ANKRD10, ANKRD13A, ANKRD13D, ANKRD28, ANKRD37, ANKRD9, ANO6, ANP32E, ANPEP, ANTKMT, ANTXR2, ANXA1, ANXA4, ANXA5, ANXA6, AOAH, AP1M1, AP2A1, AP2M1, AP2S1, AP3B1, AP3D1, AP3M1, APBA3, APBB1, APBB1IP, APBB3, APEH, APH1A, APMAP, APOA2, APP, APRT, AQR, ARAP1, ARAP2, ARAP3, AREL1, ARF3, ARF5, ARFGAP1, ARFGAP2, ARFGEF1, ARG1, ARGLU1, ARHGAP19, ARHGAP24, ARHGAP30, ARHGAP33, ARHGAP4, ARHGAP45, ARHGAP9, ARHGDIA, ARHGEF1, ARHGEF11, ARHGEF18, ARHGEF2, ARHGEF40, ARID1A, ARID4B, ARID5A, ARID5B, ARIH1, ARL6IP4, ARL6IP6, ARL8A, ARMC7, ARMC8, ARMCX3, ARNT, ARPC5L, ARRB1, ARRDC2, ARRDC3, ARSA, ASAH1, ASB1, ASCC2, ASH1L, ASPH, ASXL1, ASXL2, ATF1, ATF2, ATF7IP, ATG13, ATG16L1, ATG16L2, ATG3, ATG4B, ATG4D, ATG7, ATOH8, ATOSA, ATOSB, ATP11A, ATP11B, ATP13A3, ATP1A1, ATP2A2, ATP2A3, ATP2B1, ATP2B4, ATP5F1B, ATP5F1E, ATP5IF1, ATP5MG, ATP6V0A1, ATP6V0B, ATP6V0D1, ATP6V1C1, ATP8A1, ATP8B4, ATRAID, ATXN1, ATXN2, ATXN7, AUP1, AURKAIP1, AUTS2, AVIL, AVL9, AXIN1, AZI2, B3GNT2, B4GALT7, BABAM2, BACC1, BAG6, BAIAP2, BANK1, BATF2, BAZ1A, BAZ2A, BBC3, BCAT2, BCCIP, BCKDHA, BCKDK, BCL2, BCL2L1, BCL3, BCL6, BCL9L, BHLHE40, BICD2, BICRA, BID, BIN1, BIN3, BIRC2, BIRC3, BLCAP, BLK, BMAL1, BNIP2, BORCS8-MEF2B, BRAP, BRD1, BRD10, BRD2, BRD4, BRIX1, BRPF3, BSCL2, BSDC1, BTAF1, BTBD2, BUB3, C10orf105, C12orf75, C18orf32, C1QA, C1R, C1orf122, C21orf91, C2CD2L, C6orf62, C8orf58, C9orf72, CA1, CA4, CACNA2D4, CAD, CALCOCO1, CALHM6, CALM3, CALML4, CALU, CAMK4, CAMKK1, CAMTA1, CAMTA2, CAPN1, CAPN2, CAPN3, CAPN7, CAPNS1, CAPZB, CARM1, CARS2, CASC3, CBFA2T3, CBFB, CBLB, CBLL1, CBS, CBX7, CCDC17, CCDC47, CCDC50, CCDC88B, CCDC88C, CCDC9, CCDC92, CCDC93, CCM2, CCND3, CCNG2, CCNJL, CCNK, CCNL1, CCNL2, CCNT2, CCNY, CCR2, CCS, CCT2, CCT4, CD163, CD163L1, CD164, CD19, CD22, CD27, CD2BP2, CD300LF, CD37, CD44, CD47, CD53, CD58, CD59, CD6, CD63, CD69, CD7, CD81, CD8A, CD9, CDADC1, CDC123, CDC34, CDC42EP3, CDC42SE1, CDC50A, CDH23, CDIPT, CDK12, CDK13, CDK16, CDK19, CDK5RAP2, CDK9, CDKN1A, CDKN1C, CDKN2C, CDS2, CELF2, CEMIP2, CENPM, CEP350, CEP57, CEP63, CEP95, CEPT1, CERS2, CERT1, CFAP298, CFAP410, CFAP45, CFD, CFP, CGGBP1, CHCHD7, CHD1, CHD2, CHD4, CHD6, CHERP, CHFR, CHI3L1, CHI3L2, CHIC2, CHIT1, CHKA, CHKB, CHMP1A, CHMP2B, CHMP7, CHPF2, CHST15, CHTOP, CIC, CIMAP1B, CIRBP, CISD3, CKLF, CLASP1, CLCN7, CLDN15, CLDND1, CLEC12A, CLEC16A, CLEC2B, CLEC3B, CLEC4A, CLINT1, CLK1, CLK4, CLMN, CLN5, CLPTM1, CLPTM1L, CLSTN1, CLSTN3, CLTC, CMC1, CMIP, CMTM3, CMTM5, CMTM7, CNNM3, CNOT1, CNOT3, CNOT8, CNST, CNTROB, COASY, COG1, COG4, COG5, COL18A1, COMMD3, COMMD6, COMMD7, COPG1, COPS6, COPS7A, COPZ1, COQ8B, COQ9, CORO1B, CORO1C, CORO7, COX7C, CPD, CPEB2, CPEB4, CPNE1, CPNE2, CPSF1, CPSF4, CPSF6, CPSF7, CRACR2A, CRAMP1, CREB1, CREB3L2, CREB5, CREBBP, CREBRF, CREBZF, CRELD1, CREM, CRISP3, CRLS1, CRNKL1, CRTAP, CRTC1, CRTC2, CSF1R, CSF3R, CSK, CSNK1G2, CST3, CST7, CSTF3, CTBS, CTCF, CTDP1, CTDSP1, CTNNB1, CTNNBIP1, CTNNBL1, CTSA, CUL3, CUL4A, CUTA, CUX1, CWC15, CXCL8, CXXC1, CYB5A, CYB5R1, CYBA, CYFIP2, CYLD, CYP19A1, CYP27A1, CYREN, CYRIA, CYSTM1, CYTH1, CYTH4, CYTIP, CZIB, D2HGDH, DALRD3, DAPK3, DARS1, DAXX, DAZAP1, DBN1, DBNL, DCAF1, DCAF5, DCAF8, DCK, DCP2, DCPS, DCTN1, DCTPP1, DCXR, DDAH2, DDB2, DDIT3, DDRGK1, DDX17, DDX24, DDX39A, DDX39B, DDX41, DDX42, DDX5, DDX60L, DECR1, DEDD, DEDD2, DEK, DELE1, DENND1A, DENND2D, DENND3, DENND4B, DENND5A, DERL1, DERL2, DERL3, DGAT1, DGAT2, DGCR2, DGKD, DGUOK, DHPS, DHRS1, DHRS13, DHRS7B, DHX15, DHX16, DHX34, DHX8, DIAPH1, DIDO1, DLG4, DLGAP4, DMAC2, DMAP1, DMTF1, DMTN, DMXL2, DNAH1, DNAH17, DNAJA2, DNAJA4, DNAJB12, DNAJB2, DNAJC4, DNASE1L1, DNM2, DNMT3A, DOCK10, DOCK2, DOCK4, DOCK5, DOK2, DOK3, DPM2, DPP7, DPYD, DRAP1, DRG2, DUS2, DUS3L, DUSP10, DUSP2, DUSP3, DUSP6, DUT, DVL1, DVL3, DXO, DYM, DYNC1H1, DYNC1LI2, DYRK1A, DYRK1B, DYRK2, DYRK4, DYSF, ECH1, ECHDC2, ECHDC3, ECPAS, EDC4, EDEM2, EDEM3, EED, EEIG1, EEPD1, EFCAB14, EFEMP2, EFR3A, EFTUD2, EGLN2, EHBP1L1, EHD1, EIF2AK1, EIF2B4, EIF2B5, EIF2S1, EIF3K, EIF4E2, EIF4E3, EIF4G1, EIF4G2, EIF4G3, EIF6, ELAC2, ELANE, ELAPOR1, ELF1, ELF4, ELL, ELMO2, ELOA, ELOVL5, ELP2, EMC8, EMC9, EMD, EME2, EML2, EML3, EML4, EMP3, ENG, ENTPD6, EPB41L3, EPC1, EPC2, EPG5, EPHB1, EPOR, EPS15, EPS15L1, ERAL1, ERCC2, ERF, ERLIN1, ERMAP, ERN1, ETFA, ETNK1, ETS2, ETV3, ETV6, EVA1B, EVI2A, EVL, EXOC6, EXOC7, EXOSC9, EZR, F5, FAM107B, FAM110A, FAM120AOS, FAM120B, FAM20A, FAM219B, FAM229A, FAM3A, FAM50A, FAM78A, FAR2, FAS, FASTK, FASTKD4, FAU, FBH1, FBL, FBRS, FBXL15, FBXL19, FBXL3, FBXL5, FBXO11, FBXO3, FBXO31, FBXO38, FBXO42, FBXO7, FBXW5, FBXW7, FCER2, FCGRT, FCHO2, FCHSD1, FCMR, FCSK, FECH, FERMT3, FES, FGD3, FGR, FHIP1B, FHIP2B, FHIT, FHOD1, FIP1L1, FKBP15, FKBP2, FKBP3, FLI1, FLII, FLNA, FLOT1, FLOT2, FMC1-LUC7L2, FMNL1, FMR1, FNBP4, FOS, FOSB, FOSL2, FOXK2, FOXO4, FRAT1, FRY, FRYL, FUBP1, FUS, FXR1, FXR2, FXYD1, FYB1, FYCO1, FYN, FZR1, G6PD, GAB2, GAB3, GABARAPL2, GADD45B, GAK, GALC, GALNS, GALNT2, GALNT3, GANC, GAPT, GAS7, GATAD2A, GATD3, GBA2, GBE1, GBP2, GCA, GCNT1, GDE1, GDI1, GDPD3, GDPD5, GET4, GFER, GFUS, GGA3, GIGYF2, GIMAP4, GIMAP5, GIT2, GLA, GLG1, GLIPR1, GLOD4, GLS, GLT1D1, GLUL, GMPR2, GNA12, GNB1, GNB2, GNG2, GNLY, GNPAT, GOLGB1, GOLT1B, GPAA1, GPBAR1, GPBP1, GPBP1L1, GPR107, GPR108, GPR146, GPR162, GPR84, GRAMD1A, GRAMD4, GRAP2, GRB10, GRK2, GRN, GRPEL1, GSAP, GSE1, GSK3B, GSKIP, GSN, GSPT1, GTF2A2, GTF2H4, GTF3A, GTF3C1, GTF3C2, GTF3C5, GUK1, H2AC6, H2AX, HACL1, HAL, HAPLN3, HARS2, HAUS4, HCCS, HCFC1, HCFC1R1, HCK, HCLS1, HDAC3, HDAC4, HDAC5, HDAC6, HDAC7, HDLBP, HEBP2, HECTD3, HECTD4, HELZ, HEMK1, HERC3, HERPUD1, HES6, HEXA, HEXB, HGF, HHEX, HIPK1, HIPK2, HIRIP3, HK1, HK3, HLA-DMA, HLA-DMB, HLA-DQB1, HLX, HMBS, HMG20A, HMGCR, HMGXB3, HNMT, HNRNPA2B1, HNRNPH3, HNRNPM, HNRNPUL2, HOPX, HOXB2, HPGD, HPS1, HS1BP3, HSD17B11, HSD17B4, HSF1, HSPA14, HSPA4, HSPBAP1, HSPBP1, HSPH1, HTATIP2, HUWE1, HYI, ICAM3, IDE, IDH3B, IDH3G, IFI16, IFI27, IFI27L2, IFITM1, IFNGR1, IFNGR2, IFRD1, IFRD2, IFT25, IFT27, IGF2R, IGFBP7, IGFLR1, IGHMBP2, IKBKB, IKZF1, IL18R1, IL18RAP, IL1R1, IL1R2, IL1RAP, IL21R, IL2RG, IL4R, ILF3, ILRUN, IMP4, INF2, ING1, ING3, INO80E, INPP4A, INPP5A, INPP5D, INPPL1, INSIG1, INTS1, INTS11, INTS15, INTS3, IP6K1, IP6K2, IPCEF1, IPO11, IPO13, IQGAP1, IQGAP2, IQSEC1, IQSEC2, IRAG2, IRAK3, IRF2BP2, IRF7, IRF8, ITCH, ITFG1, ITGA4, ITGA5, ITGAE, ITGAM, ITGB3, ITK, ITM2A, ITM2B, ITM2C, ITPRID2, ITPRIP, ITPRIPL1, IVNS1ABP, JADE2, JAML, JAZF1, JCHAIN, JMJD1C, JOSD2, JPT1, JTB, JUND, KAT6A, KAT8, KATNIP, KBTBD2, KCNAB2, KCNE1, KCNH2, KCTD10, KCTD13, KDM2A, KDM3A, KDM3B, KDM4C, KDM5B, KDM5C, KDM6A, KDM6B, KDM7A, KEAP1, KHDRBS1, KHNYN, KIAA0040, KIF13A, KIF22, KIFAP3, KIFC2, KIFC3, KLC1, KLF13, KLF16, KLF2, KLF3, KLF6, KLHDC8B, KLHL18, KLHL36, KMT2D, KMT2E, KMT5B, KMT5C, KPNA1, KRT13, KRT23, KSR1, KYNU, L3MBTL3, LAMTOR1, LAMTOR4, LARP4B, LATS1, LBR, LCAT, LCK, LEF1, LEMD2, LENG8, LGALS12, LGALS8, LGALSL, LIF, LIN7A, LMAN2, LMBR1, LMBR1L, LMBRD1, LMF1, LMNA, LMNB1, LMNB2, LMO2, LMTK1, LONP1, LPCAT1, LPCAT4, LRCH4, LRIF1, LRP1, LRRFIP2, LRRK1, LRRK2, LRSAM1, LSM1, LSM6, LSM7, LSP1, LST1, LTA4H, LTB, LTBP3, LTBP4, LUC7L3, LY96, LYN, LYSMD2, LYST, LZIC, LZTR1, MACF1, MACROH2A1, MADD, MAEA, MAF1, MALT1, MAML1, MAN1B1, MAN2A1, MAN2A2, MAN2B1, MANBA, MAP1LC3A, MAP1S, MAP2K3, MAP2K5, MAP2K6, MAP3K1, MAP3K10, MAP3K11, MAP3K3, MAP3K5, MAP3K8, MAP4, MAP4K4, MAP7D1, MAPK13, MAPK14, MAPK3, MAPK8IP3, MAPKAP1, MAPRE2, MAPRE3, MARCHF1, MARCHF5, MARCHF6, MARCHF7, MARCHF8, MARF1, MARK2, MARK3, MARVELD1, MAU2, MAX, MAZ, MBD1, MBD2, MBD4, MBD6, MBNL1, MBNL3, MBOAT2, MBOAT7, MBP, MBTPS1, MCEMP1, MCM3AP, MCM5, MCM7, MCMBP, MCOLN1, MCTP1, MCTP2, MCTS1, MCU, MCUB, MDH2, MECP2, MED1, MED10, MED13, MED13L, MED14, MED16, MED23, MED25, MED26, MED4, MED7, MED8, MEF2A, MEF2B, MEF2D, MEPCE, METTL13, METTL22, METTL26, MFNG, MFSD1, MFSD12, MGAT1, MGAT4B, MGME1, MGRN1, MGST3, MIB2, MICAL1, MICAL2, MICU1, MIDN, MIEN1, MIGA2, MIIP, MINK1, MKLN1, MKNK2, MLEC, MLF2, MLKL, MLLT10, MMD, MMGT1, MMP25, MMP8, MMS19, MNT, MOB3C, MOGS, MON2, MORC3, MOSPD2, MOSPD3, MPG, MPND, MPP1, MPZ, MRFAP1L1, MRPL16, MRPL28, MRPL33, MRPL51, MRPL55, MRPS14, MRPS25, MRPS34, MRPS6, MS4A1, MS4A3, MSH6, MSI2, MSL1, MSR1, MSRA, MSRB1, MTA2, MTARC1, MTCH1, MTCH2, MTERF4, MTFR1, MTG1, MTMR1, MTMR10, MTMR3, MTMR4, MTOR, MTRR, MTSS1, MTURN, MUS81, MUSTN1, MVD, MX2, MXD1, MXD4, MXI1, MYBL1, MYCBP2, MYD88, MYL1, MYL5, MYL6, MYLIP, MYO18A, MYO1F, MYO1G, MYO5A, MYO9B, MYOM2, MZB1, MZF1, N4BP1, N4BP2L1, N4BP2L2, NAGA, NANS, NAPA, NAPRT, NARS1, NAXD, NBN, NCBP2, NCBP3, NCF4, NCK2, NCKAP1L, NCKAP5L, NCLN, NCOA1, NCSTN, NDEL1, NDFIP1, NDRG1, NDST1, NDST2, NDUFAF3, NDUFB10, NDUFB11, NDUFV1, NECAB1, NECAP2, NEDD9, NEK6, NEK9, NELFE, NFATC1, NFE2, NFE2L2, NFIC, NFIX, NFKB1, NFKBIA, NFKBIZ, NFYA, NGDN, NGLY1, NHERF1, NHSL2, NIBAN2, NIN, NINJ2, NIPA2, NIPAL3, NIPBL, NIT2, NLRC4, NLRC5, NLRP1, NLRP6, NMRK1, NMT1, NNMT, NOL4L, NOP2, NPL, NPTN, NR1H2, NR3C1, NR4A2, NRBP1, NRDC, NSD1, NSD3, NSFL1C, NSL1, NSMAF, NSMF, NSUN7, NT5C, NTNG2, NUCB1, NUDCD3, NUDT16L1, NUDT5, NUP205, NUP214, NUP37, NUP85, NUP98, NXF1, OGA, OGFOD2, OGG1, OGT, OMG, OPLAH, ORAI3, ORMDL1, OS9, OSBP2, OSBPL1A, OSBPL5, OTUD5, OTULINL, OTX1, OXA1L, OXLD1, OXNAD1, OXSR1, P2RX1, P4HB, P4HTM, PACS1, PACSIN2, PADI2, PAG1, PAIP2, PAK1, PAM16, PAN3, PARP10, PARP16, PARP6, PARP9, PARVG, PAXBP1, PAXX, PBX4, PCBP4, PCIF1, PCM1, PCNX1, PCNX3, PCTP, PDE4B, PDE4D, PDE7A, PDHA1, PDK2, PDLIM7, PDS5B, PELO, PELP1, PEPD, PER1, PEX5, PFDN5, PFKFB2, PFKFB3, PFKL, PFKP, PGAP6, PGGHG, PGM1, PGS1, PHACTR1, PHB2, PHF1, PHF11, PHF19, PHF2, PHF20L1, PHF21A, PHF8, PHKA2, PHKB, PHOSPHO1, PHPT1, PHTF1, PHTF2, PHYKPL, PIAS1, PIAS3, PICALM, PICK1, PIEZO1, PIGC, PIGG, PIGQ, PIGT, PIH1D1, PIK3CB, PIK3CG, PIK3IP1, PIK3R1, PIK3R4, PIK3R5, PIM1, PINK1, PIP4K2A, PIP4P1, PIP4P2, PISD, PITPNA, PITPNC1, PITPNM1, PITRM1, PKIG, PKN1, PKN2, PLAUR, PLB1, PLBD1, PLCB2, PLCG2, PLEC, PLEKHO1, PLOD3, PLRG1, PLSCR1, PLTP, PLXDC2, PLXNB2, PLXNC1, PML, PNISR, PNKD, PNKP, PNPLA2, PNPLA6, PNRC1, POC1B, POFUT2, POGK, POGZ, POLB, POLD1, POLD2, POLE4, POLL, POLR1D, POLR1H, POLR2A, POLR2B, POLR2E, POLR2G, POLR3E, POR, POU2F2, PPARG, PPCDC, PPDPF, PPFIA1, PPIG, PPIL2, PPM1A, PPM1G, PPM1M, PPM1N, PPP1CB, PPP1R10, PPP1R12A, PPP1R16B, PPP1R18, PPP1R21, PPP1R35, PPP1R3E, PPP1R9B, PPP2R1A, PPP2R2A, PPP2R3C, PPP2R5B, PPP3CA, PPP3CC, PPP4C, PPP4R3A, PPP6C, PPP6R1, PPP6R2, PPP6R3, PPRC1, PPT1, PPWD1, PRCC, PRDM1, PRDM2, PREB, PREX1, PRG2, PRKACA, PRKACB, PRKAG2, PRKAR1B, PRKCB, PRKCD, PRKCH, PRKCZ, PRKD2, PRKDC, PRMT2, PRMT2IP, PROK2, PRPF39, PRPF8, PRR14, PRR29, PRRC1, PRRC2A, PRRC2B, PRXL2B, PSMA3, PSMA7, PSMB10, PSMB4, PSMB7, PSMB8, PSMC4, PSMC5, PSMD11, PSMD13, PSMD3, PSMD6, PSME4, PSMG2, PSTPIP1, PTBP1, PTBP3, PTGER4, PTGS1, PTGS2, PTK2B, PTMS, PTOV1, PTPA, PTPMT1, PTPN18, PTPN22, PTPN4, PTPN6, PTPN7, PTPRC, PTPRE, PTTG1IP, PUF60, PUM1, PUM2, PWWP2A, PXK, PXN, PXYLP1, PYCR2, PYGL, PYGM, PYM1, PYROXD2, QKI, QPCT, QRICH1, QSOX1, QTGAL, QTRT1, R3HDM4, RAB11FIP3, RAB11FIP4, RAB18, RAB24, RAB2A, RAB31, RAB35, RAB37, RAB5IF, RAB8A, RABGAP1L, RABGGTA, RABGGTB, RAF1, RALB, RALGAPA2, RALGAPB, RAP1GAP, RAP1GAP2, RAP2C, RAPGEF1, RAPGEF2, RARA, RARS1, RASAL3, RASGRP2, RASSF1, RASSF5, RBBP6, RBCK1, RBL2, RBM14, RBM17, RBM18, RBM22, RBM25, RBM26, RBM33, RBM38, RBM42, RBM47, RBM5, RC3H1, RC3H2, RCE1, RCHY1, RCN3, RCOR3, REEP4, REEP5, RELA, RELB, RELT, REM2, REPS2, RER1, RERE, RESF1, REXO1, REXO2, RFNG, RFX2, RFX3, RFXANK, RGL2, RGL4, RGS1, RGS18, RGS19, RGS3, RHBDD2, RHOU, RIC1, RIC8A, RICTOR, RILP, RIN3, RIPOR2, RIPOR3, RIT1, RNASEH2C, RNASET2, RNF10, RNF111, RNF123, RNF135, RNF149, RNF166, RNF167, RNF175, RNF19A, RNF25, RNF34, RNF38, RNF40, RNF41, RNF44, RNPEP, RNPEPL1, ROGDI, RORA, RPA2, RPL28, RPLP2, RPS6KB2, RPUSD1, RPUSD4, RRAGD, RRP12, RSBN1, RSF1, RSRC2, RTN2, RTN4, RUNX1, RXRA, RXRB, S100A8, SACM1L, SAMD1, SAMSN1, SAP18, SAP30BP, SAP30L, SARAF, SAT1, SAT2, SATB1, SBF1, SBNO2, SC5D, SCAF4, SCAMP2, SCAMP3, SCLT1, SCML4, SCN1B, SCO2, SCPEP1, SDF4, SDHAF2, SDHAF3, SDHB, SDR39U1, SEC16A, SEC23B, SEC23IP, SEC24A, SEC24C, SEC31B, SEC61A1, SEC61A2, SECTM1, SEL1L3, SELENBP1, SELP, SEMA4A, SEMA4B, SEMA4D, SEMA7A, SENP6, SEPHS2, SEPTIN5, SEPTIN6, SEPTIN9, SERP1, SERPINA1, SERPINB8, SERTAD3, SESN3, SETD2, SETD5, SETDB1, SETX, SF1, SF3A1, SF3A2, SF3B1, SF3B2, SFT2D1, SGSH, SGSM3, SH2B2, SH2D3C, SH3BGRL, SH3BGRL3, SH3BP1, SH3BP5L, SH3GLB2, SH3KBP1, SH3TC1, SHARPIN, SHFL, SHISA4, SHKBP1, SHOC2, SIGIRR, SIK3, SIKE1, SIL1, SIPA1, SIPA1L1, SIPA1L2, SIRPD, SIRT6, SIRT7, SKIC8, SLA, SLAIN2, SLC10A3, SLC12A6, SLC12A9, SLC15A3, SLC15A4, SLC16A5, SLC19A1, SLC1A5, SLC20A1, SLC22A1, SLC22A15, SLC25A28, SLC25A39, SLC25A40, SLC25A44, SLC25A46, SLC27A3, SLC29A1, SLC2A1, SLC2A9, SLC35A2, SLC35A4, SLC35C1, SLC35F5, SLC35H1, SLC36A4, SLC38A1, SLC38A10, SLC38A2, SLC38A5, SLC39A3, SLC39A7, SLC3A2, SLC44A2, SLC45A4, SLC46A3, SLC49A4, SLC4A2, SLC52A2, SLC66A2, SLC6A6, SLC75A1, SLC8A1, SLC9A1, SLC9A8, SLC9D1, SLCO3A1, SLCO4A1, SLTM, SMAD3, SMAD4, SMAP1, SMAP2, SMARCA2, SMARCD2, SMARCD3, SMCHD1, SMG7, SMIM24, SMNDC1, SMOX, SMPD1, SNAP47, SNAPC2, SND1, SNRK, SNRNP25, SNRNP40, SNRNP70, SNRPA, SNX13, SNX14, SNX17, SNX2, SNX8, SORBS3, SORL1, SORT1, SOS2, SP110, SPAG7, SPARC, SPART, SPEN, SPG11, SPG7, SPIDR, SPOCK2, SPON2, SPSB3, SPTAN1, SPTB, SPTBN1, SQOR, SQSTM1, SRA1, SRBD1, SRCAP, SREBF1, SREBF2, SREK1, SRF, SRM, SRP54, SRPK1, SRPRA, SRSF1, SRSF11, SRSF7, SSH3, SSNA1, ST3GAL2, ST3GAL4, ST6GAL1, ST6GALNAC3, ST6GALNAC4, ST6GALNAC6, STAB1, STAC3, STAG2, STARD3, STAT1, STAT4, STAT6, STIM2, STIMATE, STK11, STK17A, STK38L, STK40, STRIP1, STRN4, STX10, STX12, STX1A, STX3, STX4, STX5, STX6, STXBP2, STXBP3, SULF2, SUN2, SUPT20H, SUPT5H, SUPT6H, SUSD1, SUSD3, SYNE1, SYNJ1, SYS1, SYTL3, TAB2, TACC1, TACC3, TAF10, TAGAP, TAGLN, TAL1, TAMALIN, TANK, TAOK1, TAOK2, TAPT1, TASOR, TAX1BP1, TBC1D10A, TBC1D10B, TBC1D14, TBC1D2, TBC1D23, TBC1D25, TBC1D8, TBCD, TBXAS1, TCAP, TCEA2, TCERG1, TCF20, TCF25, TCF3, TCF7, TCHP, TCP11L2, TDP2, TDRD7, TDRD9, TECPR2, TELO2, TENT2, TENT5A, TEPSIN, TET2, TEX264, TFCP2, TFE3, TFEC, TFG, TFIP11, TFRC, TGFBI, TGFBR1, THBS1, THBS3, THEMIS2, THOC1, THOC6, THRA, THYN1, TIA1, TIAL1, TIAM2, TIMM9, TIMP1, TIMP2, TINF2, TIPARP, TKTL1, TLE3, TLE4, TLE5, TLN1, TLR4, TLR5, TM2D3, TM6SF1, TM9SF4, TMBIM1, TMBIM6, TMC8, TMCC1, TMCC2, TMCC3, TMED5, TMED9, TMEM123, TMEM126B, TMEM131, TMEM131L, TMEM164, TMEM170B, TMEM175, TMEM179B, TMEM184B, TMEM208, TMEM214, TMEM218, TMEM223, TMEM234, TMEM248, TMEM259, TMEM260, TMEM63A, TMEM63B, TMEM94, TMEM9B, TMOD1, TMUB1, TNFAIP2, TNFAIP6, TNFRSF12A, TNFRSF14, TNFRSF4, TNFSF12, TNFSF13B, TNFSF8, TNIP1, TNK2, TNNI2, TNNT3, TNRC6B, TNS1, TOB1, TOLLIP, TOM1, TOMM40L, TOP2B, TOPBP1, TOPORS, TOR1A, TP53I11, TP53I13, TPCN2, TPD52, TPK1, TPM2, TPP1, TPR, TPRA1, TPST1, TRA2A, TRA2B, TRABD, TRABD2A, TRADD, TRAF1, TRAF3, TRAF3IP3, TRAK1, TRAM1, TRANK1, TRAPPC1, TRAPPC10, TRAPPC11, TRAPPC12, TRAPPC14, TRAPPC2L, TRAPPC3, TRAPPC5, TRAPPC8, TREM1, TRERF1, TRIB1, TRIB2, TRIM21, TRIM25, TRIM26, TRIM27, TRIM41, TRIO, TRIP12, TRIR, TRMT1, TRMT1L, TRPC4AP, TRPS1, TRPT1, TRPV2, TSC1, TSC2, TSC22D1, TSC22D2, TSC22D3, TSC22D4, TSEN54, TSNARE1, TSPAN3, TSPAN32, TSPAN5, TSPO, TSPOAP1, TSPYL2, TSR3, TSSC4, TSTD1, TTC7A, TTLL4, TTYH2, TTYH3, TUBGCP6, TUT1, TUT7, TXLNA, TXNDC5, TXNIP, TXNL4A, TYK2, TYMP, TYMS, U2SURP, UAP1, UBA3, UBA7, UBALD1, UBALD2, UBAP2L, UBE2A, UBE2D1, UBE2G1, UBE2I, UBE2J2, UBE2O, UBE2Q1, UBE2Z, UBE3B, UBE4B, UBL7, UBQLN1, UBR5, UBTF, UBXN1, UBXN11, UBXN4, UBXN6, UCP2, UGP2, ULK1, UMAD1, UNC119, UNC45A, UNC50, UPF1, UPP1, UQCRC1, UQCRQ, UROD, UROS, USB1, USF2, USP15, USP16, USP20, USP21, USP24, USP25, USP28, USP36, USP38, USP47, USP48, USP5, UTP4, UTRN, VAC14, VAMP1, VAMP2, VAMP4, VAPB, VASP, VCAN, VCF1, VCL, VCP, VEGFA, VGLL4, VPS13B, VPS13C, VPS13D, VPS16, VPS26B, VPS33B, VPS39, VPS4A, VPS51, VPS52, VPS72, VPS8, VPS9D1, VSIG4, VTA1, VWA5A, WAC, WAPL, WARS1, WAS, WASHC4, WDFY3, WDFY4, WDR1, WDR11, WDR13, WDR18, WDR26, WDR33, WDR41, WDR48, WDR81, WDTC1, WHRN, WIPI1, WIPI2, WLS, WNK1, WRAP73, WRNIP1, WWC3, WWP2, XAB2, XBP1, XPC, XPO1, XPO7, XRCC4, XRN1, YIPF1, YIPF2, YKT6, YLPM1, YPEL4, YPEL5, YTHDC1, YTHDF3, YWHAH, ZAP70, ZBTB1, ZBTB16, ZBTB17, ZBTB7A, ZBTB7B, ZC3H12D, ZC3H13, ZC3H18, ZC3H7A, ZCCHC2, ZDHHC18, ZDHHC2, ZDHHC3, ZDHHC5, ZDHHC7, ZEB2, ZFAND3, ZFAT, ZFC3H1, ZFP36L1, ZFPL1, ZFTRAF1, ZFYVE28, ZGPAT, ZMAT2, ZMIZ2, ZMYM2, ZMYND11, ZMYND15, ZNF148, ZNF200, ZNF213, ZNF263, ZNF274, ZNF276, ZNF318, ZNF358, ZNF385A, ZNF410, ZNF414, ZNF438, ZNF467, ZNF511, ZNF516, ZNF580, ZNF581, ZNF638, ZNF644, ZNF646, ZNF775, ZNF800, ZNRD2, ZRANB2, ZUP1, ZXDC, ZZEF1
Column: supp_gr.216721.116_Supplemental_Data_S2.xlsx-Whole_Blood_IR-IR-WIPF1
Caption: Supplemental Material

Paper: PMC5668942 (part 9 of 9)
